Paper: PMC12624087
Gene lists read by software from the paper's tables and supplementary files (Rummagene). Names were converted to human gene symbols, whatever the organism studied; row order is not kept.

Column: 41419_2025_8175_MOESM1_ESM.docx-1-Gene_Symbol
Genes (12): ANGPTL4, CCL2, GAPDH, HGF, ICAM1, IDO1, IL10, IL6, SELE, STC1, TNFAIP6, VCAM1

Column: 41419_2025_8175_MOESM1_ESM.docx-2-Gene_Symbol
Genes (6): CCL2, GAPDH, ICAM1, IL6, SELE, VCAM1
